Gene lists read by software from the paper's tables and supplementary files (Rummagene). Names were converted to human gene symbols, whatever the organism studied; row order is not kept.

Genes (97): IL10RB, LDHA, GIT2, GBP2, MYOF, PLIN2, B2M, FABP5, CALCOCO2, PDLIM1, ORAI3, SLIT2, CD74, ARRDC3, EIF4A1, GNB4, DROSHA, PPARA, GNAI2, RPLP2, IFNGR2, RPS19, RPS2, IFITM1, SLC38A1, VIM, AEN, FKBP1A, ANKRD36, C1S, SOD2, IQGAP1, ICAM1, ACO2, IFI27, GBP3, NETO2, C3, HMGCL, C12orf57, PLP2, PFKP, PHC3, RNASET2, SERPING1, RPS14, LYZ, MYO6, HAVCR1, RNF213, CD99, ANXA1, SAMHD1, DRAM1, FAM13B, PXMP2, RACK1, SDCBP, DENND2D, TSHZ3, APBB1IP, NDRG1, IL4R, UBC, RPL10, IFI30, ACTA2, S100A10, GLIPR1, RAB31, DARS1, ACLY, ARHGDIB, CD53, TYMS, PDIA5, SP100, TMSB4X, PTPRC, HLA-DRB3, TPM4, AKR1B1, DDX17, TPMT, BMP2K, WNK1, ARPC5, ANXA2, ETFA, PTPN12, CYBB, MYH10, LAPTM5, CXCL16, ANKRD13A, S100A11, STX4
Column: 12943_2024_1940_MOESM1_ESM.xlsx-Table_S6-Unnamed_5

Genes (6): TPM4, BMP2K, NDRG1, SOD2, IFNGR2, VIM
Column: 12943_2024_1940_MOESM1_ESM.xlsx-Table_S7-Unnamed_4

Genes (73): H2AC21, ATP5PD, MRPL4, ARPC1A, PAWR, ACTN1, UBB, MYL6B, MKKS, SKP1, TTC19, CLIC4, TWF2, TMOD3, DPY30, NDUFB4, ACTBL2, SQSTM1, PEX14, MRPL54, ARPC3, PPP1R9B, PPP1CA, DYNLL1, TWF1, COPE, UQCRH, MTFR1, PGRMC1, ARF4, TIMM17B, MGST3, UBE2G2, CAPZA2, CIAO2B, TMOD2, MYO19, TUBB3, UQCR10, RPL37A, IDH1, TUBB2B, RTRAF, SF3B6, AP2B1, DYNLL2, NUDT21, ATP5PB, ATP5PF, NDUFA5, ARL8A, TMOD1, H2AZ1, RAB1A, ARPC5L, ARL1, MRPS16, LRCH2, NDUFA13, BAG2, SDCBP, ARPC5, TOM1L2, MICOS13, MRPS21, ACTB, UQCR11, MYO1E, ACTC1, DPM1, MYL12A, RPS27L, ARF5
Column: 12943_2024_1940_MOESM1_ESM.xlsx-Table_S8-Unnamed_3

Paper: PMC10870583
